Gene lists read by software from the paper's tables and supplementary files (Rummagene). Names were converted to human gene symbols, whatever the organism studied; row order is not kept.

Genes (6): CACNA1F CD47 GPR143 KRT31 KRT34 KRT35
Column: elife-93087-supp1.docx-0-Sample_ID

Genes (853): ABHD3 ABR ACAT2 ACBD4 ACOT7 ADA2 ADAM12 ADAMTS5 ADAMTS8 ADAMTS9 ADCY7 ADGRG3 ADK ADM ADORA1 ADORA2A ADPGK ADRA1A ADRA1B AGK AGTRAP AHCYL2 AIRE ALDH1A3 ALDH3A1 ALDH5A1 ALOX12 ALPK2 ALS2CL AMOTL1 AMOTL2 AMT ANGPT2 ANGPTL4 ANKDD1A ANKMY1 ANKRD2 ANKRD37 ANKRD53 ANKS1B AP1M1 APBA1 APBB1IP APH1B APTX AQP1 ARHGAP25 ARHGDIB ARID5B ARMC5 ARMC9 ARSJ ASAP3 ASZ1 ATP11A ATP5F1A ATP6V1B2 AURKC AXL AZU1 B3GNT2 BBC3 BBS4 BCAR1 BCAR3 BCAS4 BCL2 BCL2L14 BCL9 BEST1 BET1L BGLAP BIN2 BRI3BP BTF3 C10orf95 C11orf52 C16orf54 C1QTNF1 C1QTNF12 C1S C1orf141 C1orf210 C1orf56 C1orf87 C2 C3orf18 C5orf24 C6orf132 CA10 CABCOCO1 CACNA1C CAPN5 CARD14 CARHSP1 CARS1 CASQ2 CASS4 CAVIN1 CBFA2T3 CCDC136 CCDC28B CCDC8 CCDC85A CCDC9 CCDC9B CCN1 CCN5 CCN6 CCND1 CCND3 CCR6 CCRL2 CD2AP CD300E CD34 CD52 CD9 CDC42EP3 CDC50B CDH1 CDH5 CDK18 CDK2AP1 CDK5R1 CDKL1 CDO1 CDX1 CFAP300 CFAP90 CFAP92 CFLAR CHADL CHFR CHID1 CHORDC1 CHRD CHRNB4 CIMIP1 CIMIP6 CIT CLDN14 CLEC14A CLIP4 CLN5 CLXN COL11A1 COL11A2 COL1A1 COL1A2 COL4A1 COL4A2 COL6A3 COL9A2 COL9A3 COPS9 CPT1B CPXM2 CRACR2A CROT CRYGN CSDE1 CSGALNACT1 CSNK1E CTBP2 CTRB1 CTSZ CX3CL1 CXCL12 CYB5R4 CYP1A1 CYP27C1 CYP2W1 CYTH1 DACT2 DBNDD2 DCK DDAH2 DDR1 DEF6 DENND2B DENND2D DEPDC1 DGLUCY DHCR7 DHRS7C DIP2C DIXDC1 DLK1 DLX4 DMPK DNAH9 DNAI3 DNAJC22 DNALI1 DNASE1L2 DNASE1L3 DNER DNHD1 DPM3 DPYSL3 DRAM1 DRC4 DSCAML1 DSP DUSP1 DUSP6 DYNC1H1 DZIP1L EBF3 EDARADD EGFL8 EIF4EBP3 ELF5 ELMO3 EMILIN1 ENOSF1 EPHX2 EPHX3 ERMN ESM1 ESPL1 ESR1 ETS1 EVX1 EXOC3L2 FAAH FABP7 FAM111A FAM13C FAM162A FAM180A FAM20C FAM3B FAM43B FAS FBXL2 FBXL22 FBXO17 FBXO21 FDFT1 FES FEZ1 FGF1 FGF2 FGF20 FGFBP1 FGFBP2 FGFR2 FIBIN FLOT1 FMOD FSCN2 FUT3 FXYD1 FXYD3 FXYD6 FYTTD1 GABBR1 GADD45GIP1 GALNT3 GAS7 GCLC GCNT2 GDF10 GDF9 GDNF GDPD1 GEM GGACT GGT1 GHITM GJA3 GJD3 GLI3 GLIPR1L1 GLP2R GNA12 GNAI2 GNG11 GP1BA GP1BB GPATCH1 GPD2 GPHA2 GPR137B GPR37L1 GPRC5A GPT GPX2 GRB7 GREB1 GRHL2 GRIA1 GRIK2 GSTA4 GSTP1 GYPC H2AJ H2BC12 H4C3 HAND2 HCAR1 HCN1 HCRT HDAC9 HDLBP HERC3 HEXIM1 HFM1 HIC1 HIF3A HLA-DPB1 HLA-E HMGA1 HNF1A HNMT HOOK1 HOPX HORMAD2 HOXA3 HOXA4 HOXB1 HOXB3 HOXC4 HOXC8 HOXD4 HRH1 HSPA2 HSPA4 HTR2A HTRA4 HVCN1 HYAL2 IAH1 ICAM1 IFFO1 IFI30 IFNGR2 IFT57 IGFBP4 IL36R INPP1 INPP5D INPP5F INS-IGF2 IRAG1 IRF6 IRF8 ISLR ITGA5 ITGBL1 KANK2 KATNAL1 KATNBL1 KAZALD1 KCNAB1 KCNAB2 KCNE4 KCNH2 KCNIP1 KCNIP2 KCNK10 KCNK2 KCNMA1 KCNQ1 KCNU1 KCTD10 KIAA0513 KIAA0930 KIFC3 KLC4 KLHL21 KLHL25 KLHL26 KLHL33 KRT7 KRT8 KRTCAP3 LAMB2 LAMC2 LARP6 LAYN LBX2 LCAT LDHA LDHD LGALS3BP LHX6 LIAT1 LIMCH1 LIMK1 LIMK2 LMBRD1 LMF1 LMO1 LMO3 LOC728392 LOX LOXL1 LOXL3 LPCAT2 LRMDA LRRC14B LRRC32 LRRFIP1 LRRFIP2 LSM10 LSP1 LTBP1 LTBP4 LTF LTV1 LXN LY6K LYNX1 LYPD1 LZTS1 MACROD1 MACROD2 MACROH2A1 MAEA MAFF MAML2 MAP1LC3B2 MAP3K11 MAP3K7CL MAP6D1 MAP7 MAPRE2 MARCHF10 MARCHF8 MARK2 MARVELD2 MAST4 MATCAP1 MATN1 MBNL1 MCC MCCC1 MCHR1 MCL1 MDFIC ME1 MED10 MEX3A MFSD6L MGAT1 MGAT5B MLPH MMP13 MMP2 MOCS1 MOV10L1 MPPE1 MPPED2 MRGPRE MRGPRF MRI1 MRPL28 MRPL48 MRTFB MSANTD2 MSC MSX1 MT2A MTA3 MTMR11 MTMR7 MTX1 MUSTN1 MX2 MXRA8 MYH14 MYL6B MYO18A MYO18B MYRIP NAV1 NAV2 NBEAL1 NBL1 NCKAP1 NCOR2 NDRG2 NDUFA5 NDUFAF4 NDUFS2 NDUFS7 NEBL NECAB3 NET1 NEU4 NFIX NFU1 NGEF NGF NLRP1 NME5 NMI NOTCH4 NRIP2 NRP2 NSMCE4A NTF3 NUP93 NUPR1 NXN OAS2 OBSCN OLFML2B OLFML3 ORMDL3 OSBPL9 OSGIN1 OTOP3 OXT P4HA3 PACSIN1 PAIP1 PALM2AKAP2 PAM PANX2 PAPLN PAPSS2 PAQR9 PARVB PAX9 PCDHB6 PDE3A PDE4D PDIA5 PDXK PDZD9 PDZK1 PDZRN4 PFKP PGF PGM1 PHF19 PHKG1 PHLDB2 PINK1 PIWIL1 PIWIL2 PKD2L2 PLA2G3 PLAUR PLCH1 PLD1 PLEC PLEKHF1 PLPP3 PLS1 PLSCR1 PLXNB1 PML PNMA8B PODNL1 POLE4 PON1 PON3 POU2AF1 POU6F1 PPDPFL PPP1R18 PPP1R36 PPP2R3A PRDM13 PRDM16 PRELID2 PRKAR1B PRKCZ PROX1 PRRC1 PRRC2A PRRT1 PRSS12 PRSS8 PSCA PSMB9 PTDSS1 PTGER2 PTGFRN PTK2B PTP4A1 PTPRN2 PXDNL PYGL PYGM PYGO1 RAMP1 RAN RANBP17 RAP1GAP2 RAPGEF5 RASA3 RASAL3 RBM24 RDX REC8 RFX4 RFX8 RGL1 RGS12 RGS2 RHBDL2 RHOBTB1 RHOBTB3 RHOH RHOJ RIN2 RIPK3 RNASE1 RNF144B RNF39 ROBO4 RPH3AL RPS3 RRAD RUFY1 RUNX1 RUNX3 RUSC1 RWDD3 RXRB S100A13 SCAND3 SCARA5 SCIN SDK1 SEC16B SEC31B SEL1L3 SELENOK SEMA3B SEMA4B SEMA5B SEMA7A SEPTIN8 SEPTIN9 SERPINA12 SERPINA5 SFN SGK1 SH2D4A SH3PXD2A SH3TC1 SHANK2 SHMT2 SIDT1 SINHCAF SIRAL2 SIX6 SLC10A5 SLC12A4 SLC16A3 SLC17A8 SLC19A2 SLC19A3 SLC1A2 SLC1A7 SLC25A17 SLC25A23 SLC25A27 SLC27A3 SLC29A1 SLC35B1 SLC38A1 SLC38A4 SLC39A13 SLC41A3 SLC43A2 SLC47A1 SLC4A2 SLC67A1 SLC6A1 SLC6A12 SLC6A13 SLC6A9 SLC9A3 SLC9A5 SLFN13 SLMAP SMAD3 SMARCB1 SMG6 SMOC2 SNAPIN SND1 SNTB2 SNUPN SNX20 SNX27 SNX31 SNX33 SOD3 SORBS2 SORBS3 SOST SOX15 SP2 SPAG17 SPART SPATA6L SPATS2L SPEG SPMIP6 SPOCD1 SPOCK2 SPRY1 SRP68 SST ST6GALNAC4 STAB1 STEAP4 STK24 STK25 STK33 STK35 STK38L STOX2 STX5 STXBP5L SUSD2 SYNE2 SYNJ2 SYNM SYT8 TACC2 TACSTD2 TAGAP TAL1 TAMALIN TBC1D1 TBC1D16 TBC1D23 TBCD TBX15 TBX2 TCEA3 TCF12 TCF19 TDRD5 TEKTL1 TEX55 TF TFAP2E TGFBR2 TGFBR3 TGIF2 THBS1 THG1L THY1 TLE4 TM4SF19 TMCO6 TMEM120A TMEM158 TMEM160 TMEM184B TMEM232 TMEM240 TMEM26 TMEM70 TMEM72 TMEM79 TMEM91 TMEM98 TMPRSS3 TMTC2 TNF TNFRSF18 TNFSF13B TNFSF4 TNK1 TNNT3 TNS3 TNXB TP53AIP1 TP53I13 TPI1 TPM1 TPM4 TRIM2 TRIM26 TRIM56 TRIM65 TRPA1 TRPC6 TRPV4 TSG101 TSKU TSPAN12 TSPAN4 TSPAN9 TSPYL5 TSTD1 TTC12 TTC23 TTPA TUBGCP5 UBASH3A UBE2D3 UCK2 UHRF1 UMODL1 UNC13D UNC5D UNKL USP3 USP48 USP6NL VANGL2 VARS2 VDAC3 VGLL4 VPS50 VXN WASF2 WDR81 WFIKKN2 WNT5A WT1 XAF1 YEATS4 YPEL4 YTHDF1 ZBTB20 ZBTB47 ZC3H12D ZEB1 ZEB2 ZFP3 ZMIZ1 ZNF135 ZNF233 ZNF248 ZNF267 ZNF280D ZNF300 ZNF354A ZNF365 ZNF385A ZNF385D ZNF511 ZNF532 ZNF563 ZNF692 ZNF770 ZNF875 ZSCAN18 ZYG11B
Column: elife-93087-supp3.xlsx-Supplement_file_3a-Unnamed_7

Paper: PMC11142640
